Paper: PMC9204147
Source: Rummagene, which extracts columns of genes from supplementary tables. Genes are given as human symbols even where the study used another organism, and not in the table's order.

Column: Table_1.DOCX-0-Official_symbol
Caption: inflammatory Resistin-like molecule β (FC: −1.4) were also downregulated. Further details are shown in **Supplementary Table 1**  Click here for additional data file
Genes (37): SPARC, TSHB, TIMP2, HCRT, TYRO3, NRP1, TIMP1, DLK1, PHB1, FGF10, VCAM1, PDGFC, TNFRSF1B, GHRL, LIF, SLC2A2, EGFR, ACE, OSM, CSF1, TGFB1, CCL3, BMP7, ACE2, IL11, TLR2, GDF10, BMPR2, RBP4, IL25, F3, GH1, RETNLB, TNFRSF9, BMP3, THBS1, NGF
